Paper: PMC3996666
Gene lists read by software from the paper's tables and supplementary files (Rummagene). Names were converted to human gene symbols, whatever the organism studied; row order is not kept.

Column: oncotarget-05-659.nxml--Target_Gene_Symbol
Caption: for the IGROV1 Ovarian cell line (NCI60, assay ID 101) is presented in Table **3**  Top individual targets enriched among molecules producing cytotoxic effects in HCT116 cells with a targeted deletion of the PTENMITFGMNNIDH1ATXN2EPAS1CFTRTDP1SMAD3HIF1A
Genes (9): CFTR, IDH1, MITF, NCOA1, NCOA3, NFE2L2, NR5A1, NR5A2, PAX8

Column: oncotarget-05-659.nxml--P-value_FDR_corrected
Genes (9): ATXN2, CFTR, EPAS1, GMNN, HIF1A, IDH1, MITF, SMAD3, TDP1
